Paper: PMC10574490
Source: Rummagene, which extracts columns of genes from supplementary tables. Genes are given as human symbols even where the study used another organism, and not in the table's order.

Column: nutrients-15-04252.nxml--Gene
Caption: real-time polymerase chain reaction (PCR) analysis in a volume of 10 µL containing primers (**Table 1**)  PCR primer sequencesGAPDHIFN-γIL-6TNF-αMCP-1IL-10IL-1-βIP-10
Genes (5): CCL2, CXCL10, GAPDH, IL10, IL6
